Paper: PMC8591823
Source: Rummagene, which extracts columns of genes from supplementary tables. Genes are given as human symbols even where the study used another organism, and not in the table's order.

Column: 12864_2021_8064_MOESM3_ESM.xlsx-citric_acid-Unnamed_1
Caption: identified within a 140-kbp window of each significant SNP are shown in Additional file **3**  Additional file 3. This file contains a summary of candidate genes for the 11 metabolites
Genes (15): AMN, ARL8B, CA4, CDC42BPB, EDEM1, INTS6, KLHL31, MYO19, SERPINE3, SLC28A3, TRAF3, USP32, ZNF583, ZNF667, ZNHIT3

Column: 12864_2021_8064_MOESM3_ESM.xlsx-choline-Unnamed_1
Caption: identified within a 140-kbp window of each significant SNP are shown in Additional file **3**  Additional file 3. This file contains a summary of candidate genes for the 11 metabolites
Genes (23): ALDH3B1, BICD1, CACNG2, CDH8, CEP95, CHKA, CPT1A, DDX5, HHAT, IFT27, IGHMBP2, KMT5B, LRP5, MILR1, MRGPRF, MRPL21, NDUFS8, PECAM1, PERP, POLG2, PPP6R3, PVALB, TCIRG1

Column: 12864_2021_8064_MOESM3_ESM.xlsx-glycine-Unnamed_1
Caption: identified within a 140-kbp window of each significant SNP are shown in Additional file **3**  Additional file 3. This file contains a summary of candidate genes for the 11 metabolites
Genes (9): AQP9, DDX6, EIF5, MARK3, PHLDB1, PINX1, SEM1, SOX7, TREH

Column: 12864_2021_8064_MOESM3_ESM.xlsx-lysine-Unnamed_1
Caption: identified within a 140-kbp window of each significant SNP are shown in Additional file **3**  Additional file 3. This file contains a summary of candidate genes for the 11 metabolites
Genes (20): ATG3, BOC, BTLA, CCDC80, CD200R1L, DAB1, FGF12, FRMD5, GPA33, GTPBP8, HS6ST3, ITPR2, MFHAS1, OR6C75, RMP64, SIDT1, SLC35A5, SPICE1, SSPN, STYXL2

Column: 12864_2021_8064_MOESM3_ESM.xlsx-L-lactic_acid-Unnamed_1
Caption: identified within a 140-kbp window of each significant SNP are shown in Additional file **3**  Additional file 3. This file contains a summary of candidate genes for the 11 metabolites
Genes (20): ACACB, AQP9, CD247, CUX2, FBXO21, FCHO2, FOXN4, HNF1A, MACF1, NEDD4, NOS1, NPFFR2, OASL, PLSCR1, POU2F1, PRTG, PYGO1, SGCD, SPPL3, TMEM171

Column: 12864_2021_8064_MOESM3_ESM.xlsx-L-glutamine-Unnamed_1
Caption: identified within a 140-kbp window of each significant SNP are shown in Additional file **3**  Additional file 3. This file contains a summary of candidate genes for the 11 metabolites
Genes (13): ATP6V0A4, CAMK2B, CCAR2, DDX56, MYO16, NPC1L1, NUDCD3, PDLIM2, PPP3CC, SORBS3, SVOPL, TRIM24, UBE2E2

Column: 12864_2021_8064_MOESM3_ESM.xlsx-L-leucine-Unnamed_1
Caption: identified within a 140-kbp window of each significant SNP are shown in Additional file **3**  Additional file 3. This file contains a summary of candidate genes for the 11 metabolites
Genes (11): ADGRF4, CD2AP, DYNC1LI1, ESR2, KATNA1, LATS1, NUP43, PCMT1, SHROOM3, SLC9A9, SYNE2
